Paper: PMC12661846
Gene lists read by software from the paper's tables and supplementary files (Rummagene). Names were converted to human gene symbols, whatever the organism studied; row order is not kept.

Column: 12931_2025_Article_3409.nxml-Table_1-Cytokines
Genes (17): CCL2, CCL5, CXCL10, CXCL9, IL10, IL13, IL15, IL17A, IL2, IL3, IL4, IL5, IL6, IL7, IL9, LIF, VEGFA

Column: 12931_2025_Article_3409.nxml-Table_2-Gene
Genes (7): BATF2, GZMB, IFNG, IRF5, IRF7, ROS1, STAT2
